Source: Rummagene, which extracts columns of genes from supplementary tables. Genes are given as human symbols even where the study used another organism, and not in the table's order.

Genes (533): AARS1, ACO2, ACTA1, ACTB, ACTN1, ACTR2, ACTR3, ADRM1, AFG3L2, AGK, AHCY, AHNAK, AHSA1, AIFM1, AKR1B1, ALB, ALDH18A1, ALDOA, ALDOC, ALYREF, ANP32E, ANXA1, ANXA2, ANXA5, APMAP, APRT, ARCN1, ARG1, ARHGDIA, ASNS, ATAD3B, ATIC, ATP1A1, ATP1B1, ATP1B3, ATP2A2, ATP5F1A, ATP5F1B, ATP5F1C, ATP5MG, ATP5PB, ATP5PD, ATP5PO, ATP8A1, ATXN10, AZGP1, BCLAF1, BLMH, BSG, BZW1, C1QBP, CA2, CACYBP, CALML5, CALR, CAND1, CANX, CAP1, CASP14, CCT2, CCT3, CCT4, CCT5, CCT6A, CCT7, CCT8, CDC37, CDK1, CDSN, CFL1, CKAP4, CKB, CKM, CLIC1, CLIC4, CLNS1A, CLPTM1, CLPX, CLTC, CNIH4, COL1A1, COPA, CORO1C, CPS1, CPSF6, CRNKL1, CS, CSE1L, CSNK2A1, CSTA, CTPS1, CTSD, CYB561, CYC1, CYCS, DARS1, DCD, DDB1, DDOST, DDX1, DDX17, DDX21, DDX39B, DDX3X, DDX41, DDX5, DEK, DHX15, DHX30, DHX9, DIRAS2, DLST, DNAJA1, DNAJA2, DNAJA3, DSC1, DSG1, DSP, EEF1A1, EEF1B2, EEF1D, EEF1G, EEF2, EFTUD2, EIF2S1, EIF3A, EIF3CL, EIF3E, EIF3F, EIF3H, EIF3I, EIF3K, EIF4A1, EIF4A3, EIF4B, ELAVL1, EMC2, EMD, ENO1, EPHX1, EPRS1, ETFA, EWSR1, EZR, FASN, FBL, FHL1, FLG2, FLNA, FUBP1, FUS, FXR1, G3BP1, G3BP2, GANAB, GAPDH, GAPDHS, GLDC, GLOD4, GMPR2, GMPS, GOT1, GOT2, GSTM3, GSTP1, GTF2I, H1-10, H1-3, H2AC20, H2BC18, H2BC21, HADHA, HADHB, HARS1, HAT1, HBE1, HDAC1, HDLBP, HNRNPA0, HNRNPA1, HNRNPA2B1, HNRNPA3, HNRNPAB, HNRNPC, HNRNPD, HNRNPF, HNRNPH1, HNRNPH3, HNRNPK, HNRNPL, HNRNPM, HNRNPR, HNRNPU, HRNR, HSP90AA1, HSP90AB1, HSP90B1, HSPA4, HSPA5, HSPA8, HSPA9, HSPD1, HSPE1, HSPH1, HYOU1, IDH1, IDH2, IGF2BP1, IGF2BP3, IK, ILF2, ILF3, IMMT, IMPDH2, IPO5, IPO7, IPO9, IQGAP1, JUP, KATNA1, KDELR2, KHDRBS1, KHSRP, KPLCE, KPNA2, KPNB1, KRT1, KRT10, KRT14, KRT16, KRT19, KRT2, KRT5, KRT6A, KRT77, KRT9, LARS1, LBR, LCN1, LDHA, LDHB, LMNA, LMNB1, LRP5, LRPPRC, LRRC59, LTF, LYZ, MARCKSL1, MAT2A, MATR3, MCM3, MCM5, MDH1, MDH2, MT-CO2, MTCH2, MYH7, MYH8, MYH9, MYL1, MYL11, NAA15, NACA, NAP1L1, NDUFS3, NDUFV2, NME1, NNT, NONO, NOP2, NPEPPS, NPM1, NSF, NUCLEOLIN, OAT, OLA1, OTUB1, P4HB, PA2G4, PABPC1, PABPC4, PARP1, PCBP1, PCBP2, PCNP, PDHA1, PDHB, PDIA3, PDIA4, PDIA6, PEBP1, PFKFB3, PFN1, PGAM5, PGD, PGK1, PGRMC1, PHB1, PHB2, PHGDH, PKM, PLEKHH2, PLG, PLS3, POLDIP2, PPA1, PPIA, PPIB, PPM1B, PPP2CB, PPP2R1A, PRDX1, PRDX2, PRDX3, PRDX4, PRDX6, PRKCSH, PRMT5, PRPF19, PRPS1, PRSS3, PSMA3, PSMA4, PSMA5, PSMA6, PSMA7, PSMB1, PSMB3, PSMB4, PSMB5, PSMB6, PSMC1, PSMC2, PSMC3, PSMC4, PSMC5, PSMC6, PSMD1, PSMD11, PSMD13, PSMD14, PSMD2, PSMD3, PSMD4, PSMD6, PSMD7, PSPC1, PTBP1, PTGES3, PUF60, RAB10, RAB11A, RAB1B, RAB5C, RAB7A, RALY, RAN, RANBP1, RANGAP1, RAP1B, RARS1, RBBP7, RBM10, RBM39, RBMX, RCC1, RFT1, RIOK1, RNPS1, RPL10, RPL10A, RPL11, RPL12, RPL13, RPL13A, RPL14, RPL15, RPL17, RPL18, RPL18A, RPL19, RPL21, RPL22, RPL23, RPL23A, RPL24, RPL26, RPL27, RPL27A, RPL28, RPL29, RPL3, RPL31, RPL34, RPL35, RPL36AL, RPL4, RPL5, RPL6, RPL7, RPL7A, RPL8, RPL9, RPLP0, RPLP2, RPN1, RPN2, RPS10, RPS11, RPS13, RPS14, RPS16, RPS18, RPS19, RPS2, RPS20, RPS23, RPS24, RPS25, RPS27L, RPS3, RPS3A, RPS4X, RPS5, RPS6, RPS7, RPS8, RPS9, RPSA, RTN4, RUVBL1, RUVBL2, S100A7, S100A8, S100A9, SAR1A, SBSN, SCAMP3, SEC22B, SEC61A1, SERBP1, SERPINB12, SERPINC1, SERPINH1, SET, SF1, SF3A1, SF3B1, SF3B3, SFPQ, SFXN1, SIGMAR1, SLC1A5, SLC25A12, SLC25A3, SLC25A5, SLC25A6, SLC39A7, SLC3A2, SLC7A5, SNRNP70, SNRPA, SNRPB, SNRPD2, SNRPD3, SPCS3, SPRR1B, SRPRB, SRSF1, SRSF3, SRSF7, SRSF8, SRSF9, SSB, SSR1, SSRP1, STIP1, STK38, STOML2, STT3A, STT3B, SUCLG1, SUPT16H, SYNCRIP, TAGLN2, TALDO1, TARDBP, TARS1, TCP1, THRAP3, TKT, TM9SF3, TMED9, TMEM109, TMEM33, TMPO, TNPO1, TNPO3, TPI1, TRA2A, TRA2B, TRAP1, TRIM21, TRIM28, TUBA1A, TUBA1B, TUBAL3, TUBB, TUBB4B, TUFM, UBA1, UBE2K, UBE2NL, UCHL1, UQCRC2, USP14, VCP, VDAC1, VDAC2, VDAC3, VIM, VPS35, WDR77, XPO1, XPOT, XRCC5, XRCC6, YBX1, YWHAB, YWHAE, YWHAQ, YWHAZ
Column: 41420_2024_1804_MOESM7_ESM.xlsx-fi4VennOverlap_WB-VennOverlap

Paper: PMC10799939
